Paper: PMC10895260
Source: Rummagene, which extracts columns of genes from supplementary tables. Genes are given as human symbols even where the study used another organism, and not in the table's order.

Column: pnas.2316871121.sd02.xlsx-CellChat-based_DEGs-Unnamed_6
Genes (29): F2R CCL4 CCL20 CCL3L1 CCL5 CD22 CD74 LAMA5 IFNG PILRA NRP1 HLA-DOA CCR7 PLXNA4 KLRD1 SELL SELPLG TGFBR2 ITGB1 GZMA CCL3 NAMPT ICAM1 IL16 FCER2 ITGAM ANXA11 HLA-DMA TNFRSF13C

Column: pnas.2316871121.sd02.xlsx-CellChat-based_DEGs-Unnamed_16
Genes (9): CCL4 CD4 LGALS9 CCL3L1 GRN CCR1 FPR1 CCL3 SELL

Column: pnas.2316871121.sd02.xlsx-Monocytes-Unnamed_5
Genes (261): PPIB MAFB RPS11 IVNS1ABP HLA-C PLAUR ADA2 WARS1 AVL9 GBP2 RASGEF1B FTH1 NLRP3 CDKN1A SRGN CCL3 TAGAP RIPK2 CD55 CCL4L2 HLA-DQB1 FFAR2 BRI3 BHLHE40 PCBP1 TNFAIP3 PSME1 CCNL1 CCL4 MT-ATP8 ETS2 CYB561A3 ADM PPP1R15B NR4A1 NFKBIA MT-ATP6 RPL21 PDE4B CD68 IL1A PELI1 PGAM1 LAMP1 SERPINB9 AQP9 SAMSN1 HMGN2 SERF2 HLA-DRB1 DUSP2 KCNJ2 FOLR3 CLK1 C19orf38 ATF3 PILRA SF3B5 ARHGDIA FCN1 RPS27 ID2 CCL3L1 RNF144B RPS20 ARL5B PLK3 HDGF TOMM22 H3-3B LGALS2 SSR2 RGCC JUNB CTSB MNDA TXNIP SGK1 ATF4 CD52 TNIP1 MAFF SCPEP1 FKBP1A GAPDH LY6E NFKBID EIF5 BAX BCL6 TAGLN2 TNF GANAB RILPL2 SIRPB1 PLEK PRELID1 EIF4H PLEKHF2 CEBPD MYD88 TYROBP ZC3H12A PTX3 IER3 RPL22 SLC7A7 NDUFS2 IER2 ATP5F1E UBE2S TNFAIP2 S100A4 UQCRB STX11 SOD2 EEF1B2 WTAP NINJ1 S100A11 CD83 CAPNS1 EGR1 CFL1 RNF19B NR4A2 UBE2J1 PRDM1 DUSP6 C1orf162 ICAM1 RAP2C CYFIP1 STK17B RPS8 THBS1 KLF6 PTGER2 CYTIP RPL37 MAP3K8 RPL35A PIM3 MARCKS COX7A2 OAZ1 PPIF NFE2L2 FOSB CLEC4E RPS4X RGS2 RPS25 JUND RPLP2 CXCL8 RPL10 RAC2 RPS18 RPS3 HMGB1 OAZ2 MAP2K3 APOBEC3A ICAM3 GBP1 ACSL1 IER5 TMEM179B LSP1 ADIPOR1 G0S2 IFITM3 RPS24 PTGS2 CXCL2 HIF1A BCL2A1 EIF5A GRK2 ATP1A1 EHD1 SCML1 UBC XBP1 SELL NFKB2 MAZ EREG IRF1 SH3BGRL3 RPL37A PEA15 AZIN1 THAP2 CAPZA1 IL1B B2M NAMPT RHOB TKT VASP HLA-DMA SAT1 LENG8 RAB5C BSG IL1RN NCOA4 PPT1 PMAIP1 SIAH2 TMEM176A PPP1R15A RPL38 FCGRT CD14 FTL MPEG1 EIF3H PNRC1 GCH1 NACA ITPRIP NFKBIZ PTAFR HSPA5 ACTG1 RPL8 RPS3A SERPINA1 CAPG CLIC4 H3-3A NOTCH2 COXFA4 HLA-DQA2 GADD45B RPS21 PFKFB3 RPL35 SRSF5 EIF4A3 HNRNPL IFIT2 UBB GBP5 TMEM176B B4GALT1 SSR4 CSRNP1 KDM6B RPS15A RPL5 RPS13 LY86 TALDO1 VIM CD74 TGFBI FXYD5

Column: pnas.2316871121.sd02.xlsx-Monocytes-Unnamed_13
Genes (139): IER3 NAP1L1 PTCH2 SHISA5 TPM4 KLF4 JUN HSPA1B LRRK2 HLA-DPA1 ADISSP IL6R ALOX5AP ITGAM CEBPD HLA-DQA2 ARPC1B SCPEP1 VCAN LILRB3 PNPLA2 CLTC IL17RA YBX1 S100A8 PTPN6 TGFBI PLBD1 NAPA FOSB EMB SELL TAGLN2 HLA-DRB1 OAS3 GRN STXBP2 C12orf57 CST3 CHMP1B SIRPB1 CD36 CHURC1 RPL9 CDKN2D EGR1 TYMP NRGN RPS5 CSF3R ITGA5 PPP1R15A HLA-B APLP2 HLA-DQA1 HSPA8 CXCL8 WDR74 PTK2B CCR1 PLXNB2 NRG1 TYROBP KLF6 FPR1 CYP1B1 CORO1A NFKBIA HLA-DRB5 SOCS3 CDA SIRAL2 FKBP1A HLA-DPB1 FMNL1 RPL28 TMEM176B FCGR3A SPI1 TMEM107 PTAFR IER5 PKM FXYD5 PADI4 COPE SERF2 PTPRE ZFP36 CKAP4 KLF10 C5AR1 TRAPPC1 CDC42EP3 MT-ND4L RGS1 TET3 CPD NCF1 NBPF11 CYBA H1-10 MIDN PIM3 TUBA1A BTG2 CD14 S100A9 IFI44 CCL3 ID2 FOS DUSP1 TMEM176A CD68 FCGRT NRROS TLN1 LITAF MBOAT7 CLEC12A CD99 WAS FLNA ATP6V0D1 S100A11 FCER1G RHOB IFI6 CD93 PPDPF HLA-DQB1 PLD3 LGALS9 EIF4A3 ATP6V0B RNASE2 VNN2 S100A12

Column: pnas.2316871121.sd02.xlsx-T_cells_and_NK_cells-Unnamed_5
Genes (243): NDUFB2 OXNAD1 CCNL1 REEP5 RGS10 EFHD2 RPS23 EIF4A2 PRDM1 ST13 MAP3K1 RPS3A PLEK NR4A2 KLRD1 CHD3 ATP1A1 FTL POLR2J3 COX7A2 AIF1 ZNF90 TTN DUSP2 TRA2B PCED1B GZMA SRSF3 HNRNPA1 SARAF NELL2 H3-3B SSR2 BACH2 CX3CR1 TBC1D4 DUSP1 IER5 FOXP1 HMGB1 IFITM1 AVL9 NKG7 CD69 RAC2 MBP KLF7 PLEKHA2 SERTAD1 ATP6V0E1 HLA-DRA SH3BGRL3 BTG2 FGR ID2 CXCR4 COXFA4 RACK1 MAZ RPL23A FOS MLXIP HSPD1 TSPYL1 AHNAK ITGB1 ACTG1 SATB1 UBE2S PABPC4 CFL1 MT-ND3 TMEM123 RPS9 HOPX DGKA SPON2 MARCKSL1 PPP1R15A SRSF5 TKT PRSS23 CNOT8 CCR7 RPL10 EIF5A ARPC5 LINS1 ATP5F1E HNRNPH1 FCRL6 CST7 TXNIP LTB LRRN3 TOB1 CYTIP FTH1 RGCC UBB FGFR1OP2 TSHZ2 HLA-B TGFBR3 FOXO1 HLA-C EGR1 IER2 MT-ATP6 ACTN1 IL6ST UBC PRF1 ODC1 ATF4 RPS12 SRSF6 H2AX CAMK4 RSRP1 EIF4H RFLNB HNRNPA0 LENG8 RPS26 TSC22D3 EID1 AUP1 TESPA1 NCK2 RIPOR2 NCOR2 ARF1 ATP5MK BTF3 F2R RPS15A SCP2 GRK2 RPLP0 TMC8 SSR4 UTRN RPL31 GZMH RPL39 NDUFS2 LCP1 JUND IL2RB RPSA PSME1 RPL4 IL7R CSDE1 RPS19 BTG1 ZFP36L2 RPL28 CTSW RAP2B JUN RCAN3 ATP5PF TCF7 B2M CD5 ICAM3 RHOH RPS14 UBALD2 COX6A1 NDUFB9 SMCHD1 FXYD5 RPS4X ACTR2 LEPROTL1 UQCRQ MT-ATP8 GOLGA7 NFKBIA INPP5D CMTM3 GZMB FCGR3A UBE2Q1 RNF19A GANAB SAMHD1 DNAJB1 RPL36 FGFBP2 ARPC2 NBEAL1 LEF1 RPL8 TUBB4B GNLY IRS2 HLA-A RPL37 EEF1D ARL4C PIM2 SAMD3 RPS11 IL32 LY6E CYLD RPL19 SRSF2 TUBA1A CD3D SLAMF7 HLA-DPA1 IFITM3 CCL5 TRABD2A ATP6V1F RUNX3 RPS3 YPEL5 ZBTB38 HMGN2 FCMR MAL RPL35A PFN1 HDAC7 RPS5 SCML1 HSP90AB1 ABLIM1 VIM SNRK PIK3IP1 RPS10 SBDS TNFAIP3 FOSB SRSF7 FAM13A

Column: pnas.2316871121.sd02.xlsx-T_cells_and_NK_cells-Unnamed_13
Genes (74): THEMIS2 RUNX3 RPLP0 IL32 KLRD1 PRSS23 CD3E S100A11 CNN2 RPL10 LTB HLA-DRB5 CD3D RPS10 RPL28 CD247 PLEK TYROBP IL2RB PRF1 BIRC3 CD4 ITM2A JUNB FGR GZMK SYNE1 DUSP1 KLRF1 FGFBP2 NCOR2 ITGB2 CCL4 HIPK2 HLA-C FCGR3A TLE5 RPS28 PKM RAP2A F2R PPP2R5C BTN3A2 RPS14 NKG7 RPLP1 H1-10 CAST CX3CR1 RPL18 ADGRG1 PPDPF FGL2 S100A4 NFKBIA SELL GNLY RPSA CEP78 TCF7 ZEB2 SH2D1B RPS15 GNPTAB IL7R FXYD5 THEM4 CST7 RPL18A KLRG1 RPL36A JUN SPON2 GZMB

Column: pnas.2316871121.sd02.xlsx-B_cells-Unnamed_5
Genes (209): EZH1 RBM26 MSN FLOT2 RPS9 DNAJB1 PNRC1 STAT6 NBEAL1 ATP5F1E ABLIM1 DCK CAMK1D RPL36 HLA-DQB1 GUCD1 CSNK1G2 MED13 FOSB LPAR5 CXCR5 KDM6B TSPYL1 SARAF MGAT5 RPL8 CYB561A3 CD37 FTL RPS4X NCK2 HSP90AB1 SYNGR2 FCRLA TGFBR2 BACH2 MYLIP CCNL1 P2RX5 RPS11 RSRP1 CLK1 GANAB SIPA1 TMC8 MT-ATP8 SP1 IL4R ADAM28 RIPOR1 DUSP2 AVL9 YPEL5 RPS3A FCER2 BZW1 NFKBIA PIK3IP1 HLA-A HLA-DQA1 RPL23A ACTG1 SNX2 TNFRSF13C PLD4 RPL39 RPS3 IL16 CD69 LY9 FOS ATF6B LBH LENG8 PKIG HNRNPA0 BCL11A RFX5 MT-ND5 HMGN2 CD83 DLST RPS12 ATP1A1 CSNK1G3 MAP3K1 LY86 CD79B SH3BGRL3 SYPL1 ARHGEF2 SRSF6 RCSD1 ATF4 TUBA1A SRSF5 TUBB4B CLSTN1 IER2 CNBP CD19 HLA-DMA RPL19 KIAA2013 UBALD2 TAF7 COMMD6 MS4A1 HNRNPH1 PCGF5 CXCR4 JUND MARCKSL1 RPS19 UBC DRAM2 BTG1 PRPF8 LYN MAZ NRIP1 BACE2 WAC MAST3 FAM53B AREG RPS26 VRK3 LY6E HLA-DRB1 STAT5B CYFIP2 EP300 SNRK RPS24 SAT1 FTH1 DUSP1 CIAO2A AUP1 H3-3B BLCAP PPP3CA ZNF318 NR4A2 LAMTOR4 ANP32A NBPF12 TRAF5 SMG7 RPS27A TAPT1 CD22 UBIAD1 RAB31 EIF5 SYTL1 B2M CD74 WTAP SNRNP200 SRSF2 MIDEAS EIF1 WDR82 RPLP0 P2RY8 ZBTB44 PDCD6IP PFDN5 PCF11 TSC22D3 NUMA1 ODC1 TUBA1B POLR2J3 PRPF3 RPL35A RPS23 RPL10 AK2 PPP1R15B UBB ICAM3 RPL37 RPL3 NOTCH2 RBM22 OSER1 TAF10 SELL HLA-C RGS2 RUBCNL JAK1 DNAJA1 ARL2BP E2F5 EEF1D BACH1 SLC25A28 HLA-DMB VPREB3 RPS15A SUPV3L1 HDAC7 RAB37 IER5 LAT2

Column: pnas.2316871121.sd02.xlsx-C_Monocytes-Unnamed_5
Genes (170): OAZ1 RPLP0 RHOB PRELID1 LYST ATF4 SCML1 HLA-DRB1 VAMP2 FTH1 SOAT1 CAPNS1 RPS11 SH3BGRL3 FYTTD1 LAMP1 PPIB SELL CD83 ATP5F1C SNRPD3 LILRA6 SSR4 IER5 EGR1 RPS14 OSTC CFL1 CARD8 GGA3 APH1A HDAC7 TALDO1 LAMTOR4 TNFAIP3 SPCS1 UBE2S CD14 RPL10 TSC22D3 ARHGEF3 GPATCH8 GRK2 CALCOCO1 RTN4 UBC ATP5F1B S100A4 RPS23 IFITM3 FOSB PGAM1 IER2 RPL36 MNDA ZNF207 CD1D HMGN2 PRCP HLA-B EIF5A PNPLA8 SRSF5 ID1 RPS12 CTDNEP1 C19orf38 FXYD5 CYTIP RALB TAF7 FBL TNIP1 H3-3A SMG7 ADIPOR1 CXCL8 SCPEP1 HLA-DMA ID2 TUBB4B SF3B5 DPEP2 GANAB TKT MT-ATP8 RER1 CCL3 TOMM22 STAT6 ARRB1 HLA-C CD68 NHLRC2 BAX VCP CUTA RPS3A GLRX NR4A2 TYROBP SERPINA1 MAZ GADD45B RPS15A LSP1 NFKBIA PPP1R15A OSCAR B2M SSR2 LENG8 ARHGDIA FCGRT RPL35A JUND RAB5C RPL19 RPS20 TGFBI COXFA4 RPL39 RTF2 HNRNPA0 FTL LY86 GCH1 KDELR2 RPL23A DUSP2 RPL36A RNF139 WDR82 GAPDH FKBP1A LEPROT RPL8 RPS19 BRI3 ATP5F1E TNF NOTCH2 NBEAL1 PPT1 ZFP36L2 MAST3 MCTS1 POLR2J3 CCDC47 C1orf162 EIF5 CCNL1 ARHGAP9 PEA15 LGALS2 BSG RPS3 PSME1 RASSF4 COX6B1 JAK1 NDUFS2 RPL37 MT-ND5 SRRT CD74 RPSA RPS4X IER3 FLNA

Column: pnas.2316871121.sd02.xlsx-C_Monocytes-Unnamed_13
Genes (162): ZNF106 LYZ APLP2 EGR1 SIRPB1 GRK2 PTCH2 NRG1 TET3 MT2A ID2 CD99 IMPDH1 CLTC RPL10A NFKBIA IQGAP1 HLA-B VCAN MBOAT7 C12orf57 HLA-DQA2 FCGRT MT-ND4L TRAPPC1 RPL5 RNPEP CD93 IL17RA HLA-DQB1 CHURC1 RNASE2 ADAR LGALS9 CPD ARPC1B CXCL16 NRGN STXBP2 HLA-DPB1 GRN CCR1 FOS WAS VNN2 SHISA5 PIM3 IFI6 PKM CORO1A SCPEP1 CDA HNRNPL PTK2B RPL18A FXYD5 COPE RNF213 EMP3 NAPA ZFP36 TAOK3 LILRA5 SELL CSNK2B ITGA5 MIDN WDR74 HSPA8 YBX1 TMEM176B HLA-DQA1 EIF4A3 PPDPF NSD1 ADISSP CDKN2D PITPNM1 RHOB AHNAK VAMP2 SUN2 TYMP PRKCD TMEM176A CSF3R CST3 FMNL1 PRMT2IP BTG2 STAT1 ANKRD11 TIMP1 IFITM3 STAT6 KLF6 DYSF IER5 PPP1R15A CCL3L1 C5AR1 DUSP1 GOLGA4 TUBA1A CCL3 IL6R PADI4 LRRK2 OAS3 TMEM107 PLD3 NRROS TYROBP KLF4 RPL9 SPI1 HLA-DPA1 FPR1 SRSF7 SNN PPP1R15B HLA-DRB1 CD68 SIGLEC1 TLN1 CYBA IER3 CXCL8 FCER1G CHMP1B FKBP1A NAP1L1 CLEC12A ANXA2 LILRB3 PNPLA2 S100A9 CDC42EP3 RGS1 FLNA HLA-DRB5 SOCS3 ITGAM PTAFR S100A11 SERF2 RNF19B EIF2AK2 PTPRE TAGLN2 CBFA2T3 PLXNB2 OGDH NCF1 DIAPH1 RPL28 CKAP4 CEBPD FOSB JUN NBPF11 PTPN6

Column: pnas.2316871121.sd02.xlsx-N_Monocytes-Unnamed_5
Genes (151): IFITM3 TFCP2 KLF6 ACOT9 RPS3 FBXO11 DENND3 WDR37 FKBP8 PPP1R15B C19orf38 PDP1 RPL37A IER2 MT-ATP6 RPL38 PPIB PRELID1 HECTD3 DUSP2 TYROBP TKT ATP5F1E RPL10 NDRG1 MSN ELF4 NFKBIZ BACH1 CSNK1G2 B2M PNPLA6 TNF NRBF2 NHERF1 HLA-C NDUFS2 RING1 RPS21 IER3 TSC22D3 IFITM1 CTDSPL2 FNDC3B SUPT5H TMEM205 RPS8 CHST2 ARHGDIA STX4 BAX POM121C FOSB SERPINA1 CCL4 RPL37 FTH1 TCIRG1 S100A4 TGFBI ICAM3 ATP5F1C ELOB PNRC1 LMO2 PSME1 SSR4 FIS1 SCML1 LYPLA2 LYN CHRAC1 ATF4 SH3BGRL3 LST1 RPS15A BCOR GNS NID1 ROGDI ATP5F1B CCNL1 RAB5C SNRNP200 SNX11 RPL8 RPS24 RC3H1 LENG8 RPS11 RPS20 UBL5 FTL MAPKAPK3 COX7A2 JUND CLASRP RETREG3 NFKBIA HLA-DRB1 HAGH ATP1A1 UBE2J1 FOS PGAM1 MED24 RPS27 RPL21 CAMK1 GOLPH3 PPP1R15A RPS13 CIC TPT1 TMEM179B LY6E NXF1 NDEL1 GRK6 SLC30A7 RAB37 RSRP1 PKN1 TLR2 EIF5A TMED7 CD83 CLEC4F CYFIP1 IER5 POP4 ARL8A ACTB NOTCH2 ECHDC1 TPM3 CYTIP RAB5A MLLT10 TMEM165 VDAC1 CXCL8 AVL9 EVI5 ARPP19 MAST3 H3-3A SURF4 SHC1 MT-ATP8 DERL1

Column: pnas.2316871121.sd02.xlsx-N_Monocytes-Unnamed_13
Genes (24): FCER1G SIRPB1 TADA3 RPL28 HLA-B HSPA1B PARP9 HLA-DPB1 HLA-DQA2 HLA-DQB1 H1-10 FOS SPI1 HLA-DRB5 TMEM176B PLXNB2 HLA-C CST3 CLEC12A JUN S100A11 TMEM176A MT-CO3 HLA-DPA1

Column: pnas.2316871121.sd02.xlsx-TCR_macrophage-Unnamed_5
Genes (185): AXL CDC42BPA DIAPH3 ENDOG DDR1 IMPDH2 GALNT16 ALDH7A1 WASF1 CRX RAVER2 EPHB4 HLA-DOA TCF19 POLQ OR2A12 MRPL40 CIB2 PPP2R1B PROCR CHN2 KCNH8 NDUFS7 A1BG CYYR1 PEX5 BAIAP2L2 AACS CDCA7 LILRA4 TTC24 FBXL7 FHIP1A EXOSC7 GGH PKN3 ANKRD39 LAMA5 MYO18A WHRN IQSEC3 ARHGAP23 SRPX TRPM4 NCKIPSD BTLA CRYM BLNK USP54 RHEX MTHFSD MAGI3 CATSPER2 KRABD3 NKAPL CDKL4 FAM81A COCH BCKDHB PLAU SERPINF2 XKR6 PLXNA4 PROC DUS2 UPK3A MCUR1 TEX14 MPP3 MRPS17 RGS7 GIPC3 CNR2 TIMM8A STOX2 ST6GALNAC4 PAFAH1B3 TBX19 DAW1 OSCP1 XRCC1 LTK GFRA2 CCDC28B SLC33A2 WNT10A ADAM33 E2F2 CDC20 HSPA2 ERMN JCHAIN RTN4IP1 MAD2L1 PLS3 PGF CECR2 SPACA9 GAL3ST4 NPIPB3 TNFSF9 TTLL9 JADE3 KLHL33 GCDH MED24 CFAP61 GARNL3 STK32B IFNL1 POU3F3 ALPK2 WDR49 NYAP2 NOTCH2NLA FLNB PHACTR1 MGLL ANO8 GNG7 NRXN2 IRF4 TPX2 ANO5 FAM53C ADAMTS16 MYO1E GUCY2D UBE2S HMHB1 CCDC78 DNER APC2 P3H2 KRT15 DENND6B PHYHD1 RBMS3 NRP1 PMP22 PRSS16 UTP6 FHL2 INSM1 ALG11 MMP25 RUNX2 MED12L SAC3D1 LGMN SGO1 ZNF215 CABP1 FASN TRAPPC2B TRIM6 GPRC5C CCL20 SCAMP5 MORC4 RASA4B F12 ZDHHC17 DBF4B SLC12A3 B3GNT7 PPT2 FCHSD2 ZFAT AHI1 P2RY6 TMEM81 TNFSF4 NUP160 TSPAN13 IDUA LRRC26 DGKB BACC1 GAS1 FLT3 SEL1L3 GRM2 PGBD1 KRT5

Column: pnas.2316871121.sd02.xlsx-TCR_macrophage-Unnamed_13
Genes (6): CCL3 TMEM176B FOS WDR74 JUN HLA-DRB5

Column: pnas.2316871121.sd02.xlsx-mDCs-Unnamed_5
Genes (12): RASD1 IFITM1 DDIAS ANGEL1 GAN PDK2 LY6E CARMIL1 RPS11 FAM241A ARL2 IDH1

Column: pnas.2316871121.sd02.xlsx-mDCs-Unnamed_13
Genes (8): HLA-DQA2 HLA-DQA1 PKM ARPC2 HLA-DRB5 HLA-DRB1 MT-CO3 HLA-DQB1

Column: pnas.2316871121.sd02.xlsx-ISG-Unnamed_5
Genes (58): FAM20A HOXA9 XTBD1 ERLEC1 MXRA7 ZGRF1 RSAD2 NLGN2 SPTLC3 FCGR3B DERL3 TNFRSF8 EPHB2 CD9 FADS2 EFCAB11 ODAD3 TRAF5 MAP3K12 L3MBTL4 CYB5R2 SMIM1 LRP2BP PDE4D CENPV DCAF16 MXD3 FRS3 RAB3A SCRN2 AURKB NAV1 DDX11 GPR6 B4GALT6 ELF3 EPAS1 NUMBL PAFAH1B3 PAQR4 HESX1 SLITRK3 NEDD4 ZNF346 ZNF416 ALDH7A1 SCD5 PHACTR3 FAM120C RAPSN ZBTB16 H1-2 FEN1 LGALS9C RHOBTB2 FDXACB1 MAP4K1 ZNF674

Column: pnas.2316871121.sd02.xlsx-Memory_CD4_T-Unnamed_5
Genes (167): ACTG1 HNRNPAB RPS12 EIF5A FOS FOSB ATP5F1E SLC2A3 SRSF5 GRK2 PPP1R15B SRSF2 UBL5 ETS1 RPS9 LITAF APH1A CD69 RPL37 TUBA1B RPLP2 RPL39 PGAM1 IER5 RFLNB ZFP36L2 UBE2S STAT3 IFITM1 SRSF6 P2RY8 RPS27 RPS25 MT-ATP6 H3-3A NHERF1 RTF2 B2M RPS11 RPS8 WAC RPL35A PSME1 CXCR4 NCOR2 EIF5 TSC22D3 ARHGDIA GIMAP6 HSP90AB1 POM121 TNFAIP3 CLK1 RHOH ZFP36 IFITM3 RAP1B LY6E NCK2 NFKBIA RPS21 SSR2 NR4A2 TSPYL1 BTG2 FTH1 BTN3A2 GANAB RPS26 JUN YPEL5 CFL1 IRF2BPL FTL HSP90AA1 RPL38 TOB1 RPSA ZNF207 MT-ND5 COX6B1 PPP1R15A TKT GZMK RPS13 PPIB TUBA1A BAX DUSP1 IRS2 ICAM3 ELF1 RPS3 PDE4D DUSP2 SSR4 JUND CSNK1G2 ATF4 COX7A2 ABRACL MARCKSL1 UBC RBMX HNRNPA0 HMGN2 EEF1D SMCHD1 SNRK DGKA IER2 CCNL1 HSPA5 MT-ATP8 ARHGAP9 RPS4X AUP1 TCP1 IL32 RPS24 LAMP1 NDUFB9 UBB TRA2B SRSF3 FXYD5 NOP56 RPS20 RPLP0 RPS3A NDUFS2 DNAJB1 TOMM22 EGR1 RPL10 MIDN RPS23 TUBB4B SP1 BTG1 HNRNPA1 CD3D FCMR SRSF7 H3-3B MAZ ATP1A1 LENG8 RPL22 EIF4A2 H2AX RSRP1 AVL9 RPL21 EEF1B2 RPL8 RPS15A IL7R ID2 HEXIM1 GADD45B GAPDH SH3BGRL3 CYTIP BTF3 VIM HDAC7

Column: pnas.2316871121.sd02.xlsx-Memory_CD4_T-Unnamed_13
Genes (33): JUNB SSU72 TRAPPC1 S100A4 RBBP4 KTN1 RPL9 PRKX PKM MT-ND5 RPL28 WAS TMEM107 ITM2A IL32 SHISA5 UBB FMNL1 HLA-B P2RY8 FXYD5 NFKBIA ATP6V1G1 CRIP2 UBC H1-10 CD99 RPL18A RPS26 MT-CO3 TLE5 CD3E PPDPF

Column: pnas.2316871121.sd02.xlsx-NK-Unnamed_5
Genes (207): C11orf21 MIEN1 RPL9 RPL38 IER2 SSR4 DNAJB1 FTL CSRNP1 RPS12 IFNG CLK1 DUSP2 PRF1 SH3BGRL3 TNF TPM3 WAC CLSTN3 RPS20 ARHGDIA RPL36 ARL4C RPL8 BAX RPL37A CSNK1G2 TXNRD1 BTN3A2 RPL10 SF3A2 COX7A2 SRSF2 RPS24 MIDN HSPA5 RPS27 STXBP2 RPS4X FOSB DUSP1 BZW1 RPS11 RAB11B RGS1 BSG TUBA1A HLA-C S100A4 UBB MAZ SRSF5 RPS15A PPP1R15A CCNL1 FDFT1 GANAB MYOM2 LY6E PNRC1 ARHGEF3 MT-ND4L RFLNB RPL37 SUB1 RPL21 RPS19 ARPP19 UBL5 PRELID1 TUBB ZC3H12A LSP1 HLA-DRB1 TUBA1B IFITM3 KIR2DL1 DNAJA1 WDR82 STAT3 RPS3 GDI1 IFITM1 RPS3A UBC POLR3GL PPP1R15B ATF4 UGP2 MT-ATP6 ATP1A1 FXYD5 HSP90AA1 PGAM1 ATP5F1E CD69 HSP90AB1 MAST3 NHERF1 PSME1 BUD23 RPL39 LENG8 NR4A2 GRK2 RPLP0 TSC22D3 MAT2A DIP2A UBE2S H2AX YPEL5 FOS ZNF276 ELOB SRSF3 TYROBP CD81 TSPYL1 ACSL5 NKG7 ATP2A3 LITAF TRIM8 RPS13 JUN TC2N SMG7 LAMP1 TKT COXFA4 MT-ATP8 SBDS NOP56 RPS26 GAPDH DUSP6 ATP5F1B CD3E IER5 BTF3 AUP1 CCL4 ODC1 FLI1 SIPA1 BTG2 TUBA4A HDAC7 TBX21 CUL1 YTHDF2 DTX3 MYL6 H3-3A NXF1 RPL23A RPS8 MRFAP1L1 HMGN2 SERF2 ANXA6 H3-3B SERTAD1 TUBB4B TRIR PRR13 RAB37 RSRP1 MT-ND5 CLIC1 ID2 GOLPH3 SRSF7 ICAM3 EEF1A1 PSMB8 B2M NFKBIA SYTL1 RPS23 RPL35A SNRK NDUFS2 FTH1 JUND TOB1 EGR1 SAMHD1 KLRC2 DDX60L HLA-A HSPA9 EIF4A2 EIF5 KLF6 CYCS ACTB TCP1 EBP SFPQ KIR3DL1 FIS1 CD52 UBE2I TMEM123 APH1A

Column: pnas.2316871121.sd02.xlsx-NK-Unnamed_13
Genes (57): HLA-C TLE5 JAK1 TYROBP RPL28 CCL4L2 NUCB2 CCL3L1 GGA1 THOC7 PDCD10 IFITM2 KIR2DL1 RPL18 ANXA6 TRAPPC1 CD99 FCER1G ARPC2 CFL1 ACTB CWC15 CTSW TMA7 CD2 SERF2 CAPZB SPOCK2 IL32 JUN PTBP1 XAF1 PPDPF MYOM2 XRCC6 CMC1 FGL2 UBE2G1 GZMM S100A11 IFI6 PFN1 TMSB10 PRDX5 SELL ITGAX NFKBIA CD160 COPE LGALS1 CNN2 CORO1A ATP6AP2 CD96 HLA-DRB5 HCST FMNL1

Column: pnas.2316871121.sd02.xlsx-Naive_CD4_T-Unnamed_5
Genes (168): RPSA RPL10 SNRK MYLIP BTG1 RPS27 FCMR PSME1 TMC8 P2RY8 MAL SRSF5 ATM FOS ARHGDIA RPS21 COX7A2 RPL23A RPL22 NDUFS2 KLF2 GAPDH ID2 RPS20 IRS2 CCNL1 IER5 HIF1A MAP3K1 ST13 KLF7 ATP5F1E CNOT8 RPL35A ATP1A1 SELPLG MARCKSL1 ARL4A WAC RPL38 UBB ARL2BP TRA2B LINS1 RPS23 SRSF6 HSPA5 MT-ND5 CDK6 ICAM3 ATF4 CCR7 HMGN2 CCT6A FAM13A HNRNPA0 VAMP2 EIF4A2 H3-3B SLC2A3 JUN ABLIM1 CD3D DUSP1 TOB1 RPL37 GRK2 RPL8 HLA-A ACTG1 ELOB NIPBL RTN4 EGR1 RPS10 UBC TRIR SRSF3 RPS26 IL6ST HNRNPK RAP1B RPS19 PCF11 LENG8 SSR2 RPLP0 LITAF FTH1 RPS8 FXYD5 RFLNB JUND TOMM22 BTF3 CHRAC1 RPS9 HNRNPA1 TKT RPS3 H3-3A AVL9 EIF5 NDUFB9 SERF2 LSP1 CHD1 DNAJB1 RPS11 APH1A BTN3A2 CXCR4 FTL TNFAIP3 RPS15A RPS4X IER2 AMD1 HSP90AB1 G3BP2 TUBA1A GANAB EEF1B2 BSG ODC1 SH3BGRL3 IFITM3 RPL36 RPS12 FOSB MT-ATP8 EEF1D NFKBIA IL32 DGKA ATP5F1B CHD3 RPL21 DUSP2 NR4A2 TPT1 MT-ATP6 KLF9 CSDE1 TSC22D3 TSPYL1 VIM TGFBR2 BUB3 PPP1R15A SSR4 RPLP2 NCK2 IFITM1 SARAF B2M YPEL5 ZFP36L2 HEXIM1 NBEAL1 CYTIP PPP1CC RPS3A MAZ MT-ND4L NCOR2 LY6E RSRP1

Column: pnas.2316871121.sd02.xlsx-Naive_CD4_T-Unnamed_13
Genes (14): HNRNPA3 TLE5 RPL18A JUN ARPC2 FAM13A IL32 MT-ND5 PPDPF NFKBIA RPL36A RPL28 UBB CD3E

Column: pnas.2316871121.sd02.xlsx-Effector_CD8_T-Unnamed_5
Genes (212): MT-ATP8 SIPA1 FCMR SSR2 PPP1R15A BTG2 MT-ND5 UBE2S ACSL5 ELOB IL16 OS9 RPS11 SAT1 IFITM1 RPL37A LSP1 ICAM3 SMG7 SH3BGRL3 SLAMF6 TBX21 WDR82 FCRL3 HLA-DRB1 UBL5 MARCKSL1 CSNK1G2 DUSP2 FLOT2 LAMP1 FTL ZNF207 RPS26 CSRNP1 HLA-B RPL35A CFL1 RPS20 RETREG3 RPL10 NDUFB9 CXCR4 LYST SMCHD1 G3BP2 MAST3 LENG8 DUSP1 RPS24 RPS28 NHERF1 TIPARP HDAC7 COXFA4 CMC1 RPS21 DNAJB1 TUBB4B PPIB SRSF2 LY6E H3-3A GADD45B RAB5A IER5 ITGB1BP1 PPP1R15B DLST RPLP2 RNF5 SRRM1 RGS1 RSRP1 TMC8 PPP4R2 RAB37 HEXIM1 SRSF7 ADGRG1 EGR1 LEPROT GTF2I RPL21 NFKBIZ RPS4X JUN ZFP36L2 TSC22D3 GNLY PSMD2 ESYT1 DIP2A ARHGAP9 RPS12 YPEL5 TUBA1A RPL8 STK17A FTH1 HSP90AB1 ARHGDIA PRF1 CYTIP COX6B1 HNRNPA1 EIF4A2 ATF4 RTF2 C11orf21 NCOR2 RPS15A TOX4 MYL6 B2M RPS25 IFITM3 MAGOH RPS16 IER2 NOP56 VIM SSR4 RPS13 PSME1 UBC SNRK ID2 TNF PSME2 NLRC3 TKT GANAB ODC1 AUP1 DGKQ SAMHD1 MT-ATP6 PDCD6IP PGAM1 CD5 CD3D NR4A2 JUND ATP5F1B HMGN2 PUM2 TPT1 FOSB HNRNPK RHOA ATP1A1 ZNF266 PMAIP1 NFKBIA RPS27 NKG7 CLIC1 FOS FKBP1A RPL37 RPLP0 UBB GABARAPL1 PSMB8 TRA2B MIDN IL32 KLRB1 YTHDF2 ZFP36 RPS23 BTN3A1 LCP2 UBALD2 CCNL1 TNFAIP3 MAZ SERTAD1 H2AX BTN3A2 ARL4C BRD2 HNRNPA0 RPS18 RPS3A GCH1 NUCLEOLIN ADIPOR1 GAPDH CD46 IL10RA RPS3 PBXIP1 B4GALT1 GOLPH3 DNAJA1 CD69 ATP5F1E CNBP KLF6 SRSF3 GDI2 H3-3B RPL38 HNRNPH1 LBH RPS8 SRSF5 RFLNB FXYD5 CCT6A

Column: pnas.2316871121.sd02.xlsx-Effector_CD8_T-Unnamed_13
Genes (41): KLRB1 CCL3L1 MT-ND5 GZMM OS9 LGALS1 ERN1 YWHAQ PDIA3 SYF2 KLRG1 BTN3A2 SEC11C S100A11 RPL18 ORMDL3 CD3E JUN PPDPF RPL36A RPL28 TMEM273 S100A6 CD99 CD4 RPLP0 DNAJB9 TLE5 TMED10 IL7R IFITM2 PKM TSPAN2 HLA-DRB5 IL32 CAPNS1 CD8A S100A4 PTMS EFHD2 CTSW

Column: pnas.2316871121.sd02.xlsx-Naive_CD8_T-Unnamed_5
Genes (53): RPL10 NFKBIA RPS4X B2M TUBA1A RPS12 TMC8 FOS KAT6A ATP1A1 NAA16 RPL35A MT-CO2 RPL27A RPL37A YPEL5 JUND RPS27 HMGN2 RPS23 EEF1B2 RPL37 PCED1B RPS3A FTL RPS3 DNAJB1 DUSP1 FOSB RPS8 FTH1 G3BP1 FXYD5 IER5 MT-ATP8 RPS20 H3-3B JUN RPL38 RPS15A RPL8 RPS21 CCNL1 MT-ATP6 RPLP2 HNRNPA1 RPS26 RPS25 SH3BGRL3 TSC22D3 RPS11 IFITM1 ATF4

Column: pnas.2316871121.sd02.xlsx-PCs-Unnamed_5
Genes (8): TSC22D3 GNPTAB RBAK IER5 IFITM3 IER2 KLRB1 IFITM1

Column: pnas.2316871121.sd02.xlsx-NKT-Unnamed_5
Genes (5): RPL37 RPL21 RPS27 ALG2 IFITM1

Column: pnas.2316871121.sd02.xlsx-Naive_B-Unnamed_5
Genes (107): H3-3A TAF7 YTHDF2 IER5 ST6GAL1 RPS4X POLE3 KDM4B RPS23 HSPA5 IL16 HLA-DRB1 RPS15A SNRNP200 DRAM2 LPAR5 RFX5 COXFA4 RPS11 SYTL1 RPS26 STAT5B ICAM3 NOAZFP MARCKSL1 RAB31 MED24 GLRX3 AUP1 CIAO2A SIPA1 TAF10 BACE2 BLCAP AVL9 PSME1 ADAM19 SH3BGRL3 UBB HLA-DRB5 RPL35A SUPV3L1 IER2 COX7A2 YPEL5 PFDN6 CDV3 ATF4 RPS19 UBE2S MYLIP RPL10 RPS12 GANAB SYNGR2 RPL36 ZNF274 RGS2 RPL37 DCK MT-ND5 MT-ATP6 JUND HNRNPF SNU13 NR4A2 ATP1A1 HLA-DMA AK2 FTH1 TUBA1A RPL8 EZH1 POU2AF1 CMPK1 MT-ATP8 RPS3A WIPI2 CD19 NBEAL1 RPS24 RPS8 NBPF12 FXYD5 CSNK1G3 RBM26 NFKBIA RPL39 FOSB BZW1 UBC RPL21 PDCD6IP NUMA1 STAT6 SRSF5 VRK3 EEF1D CLSTN1 RAB37 ODC1 POLR2J3 B2M ENTPD1 KIAA2013 ARHGEF2 RPS3
